Gene lists read by software from the paper's tables and supplementary files (Rummagene). Names were converted to human gene symbols, whatever the organism studied; row order is not kept.

Genes (11): LIG1, MLH1, MLH3, MSH2, MSH3, MSH6, NEIL1, OGG1, PMS2, RAD52, XPA
Column: v1.xml-Table_2-Protein

Paper: PMC4522390
